Source: Rummagene, which extracts columns of genes from supplementary tables. Genes are given as human symbols even where the study used another organism, and not in the table's order.

Genes (745): ABCF1, ABLIM1, ACIN1, ACP1, ACTB, ACTG1, ACTN4, ADAR, ADNP, AHCY, AIFM1, AIMP1, AIMP2, AKAP17A, AKAP8, AKAP8L, AKR1B1, ALDH1A1, ALDOA, ALKBH5, ALYREF, ANKRD40, ANXA1, AP3D1, AQR, ARGLU1, ARHGEF2, ARL6IP4, ASPH, ATAD3A, ATP5F1A, ATP5F1B, ATP5ME, ATP5PD, ATXN2, ATXN2L, BAG2, BCAS2, BCLAF1, BRD9, BRIX1, BUB3, BUD13, BUD31, C19orf47, C1orf226, C1orf35, C1orf52, C8orf33, C9orf78, CAAP1, CACTIN, CACYBP, CAD, CALD1, CALML5, CAP1, CAPRIN1, CAPZA1, CAPZA2, CAPZB, CBLL1, CCAR1, CCDC12, CCDC137, CCDC9, CCNB1, CCNL2, CCNQ, CCNT1, CCT3, CCT4, CCT6A, CCT8, CD2BP2, CDC40, CDC5L, CDC73, CDK1, CDK10, CDK12, CDK13, CDKN2AIP, CDPF1, CFAP20, CFL1, CHEK1, CHERP, CHTOP, CIRSR, CLASRP, CLK1, CLK2, CLK3, CLK4, CLPX, CLTC, CMTR1, CNBP, COIL, COPA, CORO1C, COX5B, CPSF1, CPSF2, CPSF3, CPSF4, CPSF6, CPSF7, CRIPT, CRNKL1, CSDE1, CSNK1D, CSNK1E, CSNK2A2, CSNK2B, CSRP2, CSTF3, CTNNBL1, CWC15, CWC22, CWC25, CWC27, CWF19L2, DBN1, DCD, DDX1, DDX17, DDX21, DDX23, DDX24, DDX41, DDX42, DDX46, DDX5, DDX50, DDX52, DGCR8, DHX15, DHX16, DHX30, DHX34, DHX35, DHX38, DHX8, DHX9, DISP2, DKC1, DLAT, DNAJA1, DPF2, DSG2, DSTN, DYNC1I2, EAPP, EBNA1BP2, EEF1A2, EEF1E1, EEF1G, EEF2, EFTUD2, EIF2B5, EIF2S1, EIF2S2, EIF3A, EIF3D, EIF3G, EIF3I, EIF4A3, EIF4B, EIF4G1, EIF5B, EIF6, ELAVL1, ELOA, ELOB, EMD, ENO1, ENO3, ENY2, EPB41L5, EPRS1, ERH, ESS2, EWSR1, EXOSC10, EXOSC3, FAM120A, FAM120C, FAM32A, FAM50A, FAM76B, FARP1, FARSA, FASN, FBL, FIP1L1, FLNA, FMR1, FNBP4, FRA10AC1, FRG1, FTSJ3, FUBP3, FUS, FXR1, FXR2, FYTTD1, G3BP1, GAPDH, GEMIN2, GLIPR2, GNAI2, GNAS, GNB1, GNB2, GNG10, GNG12, GNG2, GNL3, GPANK1, GPATCH1, GPATCH11, GPATCH3, GPATCH4, GPATCH8, GPC4, GPKOW, GPX1, GRN, GTF2H1, GTF2I, GTPBP4, GTSE1, GTSF1, H1-10, H1-2, H1-3, H1-4, H3C15, H4C1, HADHA, HAX1, HDLBP, HIGD1A, HINT1, HMMR, HNRNPA0, HNRNPA2B1, HNRNPA3, HNRNPC, HNRNPDL, HNRNPF, HNRNPH1, HNRNPH2, HNRNPK, HNRNPL, HNRNPLL, HNRNPM, HNRNPR, HNRNPU, HNRNPUL1, HNRNPUL2, HP1BP3, HSP90AA1, HSP90AB1, HSPA5, HSPA8, HSPA9, HSPB1, HSPD1, HSPH1, HTATSF1, IGF2BP1, IGF2BP3, IK, ILF2, ISY1, JPH1, JUP, KARS1, KCTD18, KEAP1, KHDRBS1, KHSRP, KIAA1210, KIF15, KIF2A, KIF2C, KIN, KNOP1, KPNA2, LARP1, LDHA, LDHB, LENG1, LGALS1, LIMA1, LIMD2, LMNA, LMNB1, LMO7, LRRC59, LSM12, LSM2, LSM3, LSM4, LSM5, LSM6, LUC7L, LUC7L2, LUC7L3, LUZP1, LYAR, MAGOH, MAGOHB, MAP1B, MAP4, MAP7D1, MATR3, MBNL1, MCM3, METTL14, MFAP1, MIF, MKI67, MLF2, MRPS14, MRPS16, MRPS2, MRPS22, MRPS23, MRPS25, MRPS28, MRPS31, MRPS34, MSH6, MTREX, MYEF2, MYH10, MYH9, MYL6, NAALAD2, NAB1, NAP1L1, NAT10, NCBP1, NCBP2, NCBP3, NCOA5, NELFE, NFKBIL1, NGDN, NIPSNAP1, NKAP, NKAPD1, NKTR, NOB1, NONO, NOP56, NOP58, NOSIP, NPM1, NPM3, NSRP1, NSUN5, NTPCR, NUCLEOLIN, NUDT21, NUFIP1, NUFIP2, NUMA1, NUP107, NUP133, NUP153, OGT, PA2G4, PABPC1, PABPN1, PAICS, PARP1, PAXBP1, PCBP1, PCM1, PCMT1, PDHB, PDHX, PFKP, PFN1, PGAM1, PGAM5, PGD, PHF3, PHF5A, PHF6, PHGDH, PHRF1, PIN1, PINX1, PIP4K2A, PIP4K2B, PKM, PLEC, PLK1, PLRG1, PNISR, PNN, POLDIP3, POLR1G, POLR2A, POLR2B, POP1, POU5F1, PPAN, PPHLN1, PPIA, PPIE, PPIG, PPIH, PPIL1, PPIL2, PPIL3, PPIL4, PPP1CC, PPWD1, PQBP1, PRCC, PRDX1, PRDX5, PRDX6, PRKRIP1, PRP4K, PRPF19, PRPF3, PRPF31, PRPF38A, PRPF38B, PRPF4, PRPF40A, PRPF40B, PRPF6, PRPF8, PRRC2A, PSMA2, PSMA6, PSME3, PSME3IP1, PTBP1, PUF60, PYCR3, RAB11FIP5, RAE1, RALA, RALY, RAN, RBBP6, RBBP7, RBM10, RBM14, RBM15, RBM15B, RBM17, RBM22, RBM25, RBM26, RBM27, RBM3, RBM33, RBM39, RBM4, RBM42, RBM48, RBM5, RBM6, RBM7, RBM8A, RBMX2, RCC2, RNF113A, RNPC3, RNPS1, RP9, RPL10, RPL10A, RPL11, RPL12, RPL13, RPL14, RPL15, RPL17, RPL18, RPL18A, RPL19, RPL21, RPL22, RPL23, RPL23A, RPL24, RPL27, RPL27A, RPL28, RPL29, RPL3, RPL30, RPL31, RPL32, RPL34, RPL35A, RPL36, RPL37A, RPL38, RPL4, RPL5, RPL6, RPL7, RPL7A, RPL8, RPL9, RPLP1, RPLP2, RPS11, RPS12, RPS13, RPS14, RPS15, RPS15A, RPS16, RPS17, RPS18, RPS19, RPS2, RPS20, RPS21, RPS23, RPS24, RPS25, RPS26, RPS27A, RPS28, RPS3, RPS3A, RPS4X, RPS5, RPS6, RPS7, RPS8, RPS9, RPSA, RRP15, RRP1B, RRS1, RSBN1L, RSL1D1, RSRC1, RSRC2, RTCB, RUVBL2, S100A11, SACK1D, SAFB, SAFB2, SAP18, SAP30BP, SARNP, SART1, SAV1, SCAF1, SCAF11, SCAMP3, SCNM1, SCRIB, SDE2, SERBP1, SERPINH1, SETD2, SF1, SF3A1, SF3A2, SF3A3, SF3B1, SF3B2, SF3B3, SF3B4, SF3B5, SF3B6, SFPQ, SFSWAP, SHMT2, SKIC8, SLC1A5, SLC25A11, SLC25A13, SLC25A3, SLC25A5, SLFN11, SLTM, SLU7, SMAD2, SMC1A, SMC3, SMN1, SMNDC1, SMU1, SNAP23, SND1, SNIP1, SNRNP200, SNRNP40, SNRNP70, SNRPA, SNRPA1, SNRPB2, SNRPC, SNRPD2, SNRPD3, SNRPE, SNRPF, SNU13, SNW1, SOD1, SON, SPCS2, SPECC1L, SPEN, SPTAN1, SPTBN1, SREK1, SREK1IP1, SRP14, SRP9, SRPK1, SRRM1, SRRM2, SRRT, SRSF1, SRSF10, SRSF11, SRSF12, SRSF2, SRSF3, SRSF4, SRSF5, SRSF6, SRSF7, SRSF8, SRSF9, SSRP1, STAU2, STEEP1, SUGP1, SUGP2, SURF6, SYF2, TAF15, TAF2, TAGLN2, TARDBP, TASOR, TBL2, TCERG1, TCF25, TCOF1, TDRD3, TFIP11, TFRC, THOC1, THOC2, THOC3, THOC5, THOC6, THOC7, THRAP3, TIMM8B, TKT, TMA16, TMPO, TOE1, TOMM20, TOP1, TOPORS, TPI1, TRA2A, TRA2B, TRIM21, TRIM28, TTC14, TUBA1B, TUBA1C, TUBB, TUBB2A, TUBB2B, TUBB3, TUBB4A, TUBB4B, TUBB6, TUBB8, TXN, U2AF1, U2AF2, U2SURP, UBL5, UCHL1, UGDH, UHRF1, UPF2, UPF3B, USP39, USP42, VARS1, VIM, VIRMA, WBP11, WBP4, WDR33, WDR5, WDR70, WDR83, WTAP, WWP2, XAB2, XRN2, YBX1, YJU2, YJU2B, YLPM1, YTHDC1, YTHDF2, YWHAQ, YWHAZ, ZC3H11A, ZC3H13, ZC3H14, ZC3H18, ZC3HAV1, ZCCHC10, ZCCHC17, ZCCHC8, ZGPAT, ZMAT2, ZNF326, ZNF598, ZNF638, ZNF830, ZNHIT3, ZRANB2
Column: elife-60579-supp2.xlsx-proteinGroups-Gene_names
Caption: Also see Figure 1—figure supplement 1A for an intensity vs MS/MS spectra plot and **Supplementary file 2**  The MaxQuant processed output files showing peptide and protein identification, accession numbers, % sequence coverage of the protein, and q-values.(shown in Figure 1 and Figure 1—figure supplement 1) are listed

Paper: PMC7671692
